Paper: PMC4885165
Source: Rummagene, which extracts columns of genes from supplementary tables. Genes are given as human symbols even where the study used another organism, and not in the table's order.

Column: jbr-30-03-186.nxml--Nearest_gene
Caption: in the analysis of 156 cataract cases and 138 healthy controls are presented in **Table 1**  Top 20 SNPs most significantly associated with age-related cataractB3GNT4MUC16SLC10A2ARHGAP21MIR3147MEIS2UBE2QL1FAM118AP2RY2CCL25ALKHHLA2NID1PTCHD3
Genes (13): P2RY2, NID1, ARHGAP21, B3GNT4, SIRAL2, MUC16, MEIS2, ALK, PTCHD3, HHLA2, CCL25, UBE2QL1, SLC10A2
